Paper: PMC11014611
Gene lists read by software from the paper's tables and supplementary files (Rummagene). Names were converted to human gene symbols, whatever the organism studied; row order is not kept.

Column: media-8.xlsx-TableS5-Gene_Symbol
Genes (113): ACTB, AK6, ALKBH1, ALKBH3, ALKBH6, BCS1L, CAD, CDIPT, CFL1, CIAO1, CIAO2B, COP1, CSDE1, DPH2, DPM1, DUSP1, DUSP10, DYNLL1, EEF1G, EFL1, EIF4G1, ELF2, ELP3, ELP5, EP400, FERMT2, FNTB, GET1, GET4, GNL3, HARS2, HGS, HNRNPR, HSP90B1, KDSR, LARP1, LRRC8A, LY6E, LYSET, MAP2K4, MAP2K7, MESD, MMS19, MYH9, NPC1, NSF, NUP155, OPA1, PABPC1, PCYT2, PGGT1B, PGS1, PI4KB, PIGA, PIGU, PIGV, PIGX, PIH1D1, PIK3C3, PNPLA3, PPCS, PPP2R2A, PPP2R3C, PRMT1, PTAR1, PTPMT1, RAPGEF1, RARS2, ROCK2, RPAP3, RSU1, SBDS, SEC61A1, SEC62, SEC63, SGTB, SNX27, SPCS3, SPNS1, SRPK1, STRAP, SUPT20H, SUPV3L1, SYNCRIP, TAF5L, TBL3, TELO2, TIMM10, TKT, TRMT6, TRMT61A, TUFM, UBAP2L, UBL4A, UMPS, UQCRB, UQCRC1, UTP23, VCL, VMA22, VPS26A, VPS26C, VPS29, VPS35, VPS35L, VPS51, VPS52, VPS53, VPS54, WDR44, WDR7, YKT6, ZFYVE27
